Paper: PMC11374246
Source: Rummagene, which extracts columns of genes from supplementary tables. Genes are given as human symbols even where the study used another organism, and not in the table's order.

Column: ms9-86-5170.nxml-Table_1-ID; ms9-86-5170.nxml-Table_1-Label
Genes (25): ASPM BIRC5 BUB1 BUB1B CCNA2 CCNB1 CCNB2 CDC20 CDCA5 CDK1 CENPF CEP55 DLGAP5 KIF11 KIF4A MELK NCAPH NUF2 NUSAP1 PCLAF PRC1 RRM2 TOP2A TPX2 TTK

Column: ms9-86-5170.nxml-Table_2-Gene
Genes (5): BIRC5 CDK1 KIF11 RRM2 TOP2A
